Gene lists read by software from the paper's tables and supplementary files (Rummagene). Names were converted to human gene symbols, whatever the organism studied; row order is not kept.

Genes (15): DCP1B PARP1 CDK9 RPAP2 SUPT5H TRIM28 XRN2 PAF1 CDC73 SSRP1 HCFC1 RTF1 BRD4 SUPT6H HTATSF1
Column: main.nxml-Table_1-O-GlcNAcylatedPausing_elongation_factors

Paper: PMC10906531
